Gene lists read by software from the paper's tables and supplementary files (Rummagene). Names were converted to human gene symbols, whatever the organism studied; row order is not kept.

Genes (10): CTLA4, GSTP1, IFNG, IL10, IL12B, IL18, IL6, MICA, PTGS2, TLR4
Column: CAM4-13-e7230-s002.docx-2-Gene

Genes (13): ALDH2, CCND1, CYP1A1, EGF, GC, MDM2, MTHFR, MTRR, NQO1, PNPLA3, TP53, XPC, XRCC1
Column: CAM4-13-e7230-s002.docx-3-Gene

Genes (9): CYP1A1, GSTP1, IL10, IL6, MDM2, PTGS2, TP53, XPC, XRCC1
Column: CAM4-13-e7230-s002.docx-7-Gene

Paper: PMC11066500
